Paper: PMC5974376
Source: Rummagene, which extracts columns of genes from supplementary tables. Genes are given as human symbols even where the study used another organism, and not in the table's order.

Column: 41598_2018_Article_26653.nxml--Gene
Caption: We applied our methods to all the **1**  Number of onco-homologs of the 9 TK oncogenes across taxonomic groupsERBB2MAP2K1BRAFFLT3EGFRABL1KITPDGFRARET
Genes (9): ABL1 BRAF EGFR ERBB2 FLT3 KIT MAP2K1 PDGFRA RET

Column: 41598_2018_26653_MOESM2_ESM.xlsx-Dataset_S1-Dataset_S1_Homologs_extracted_with_random_sites
Caption: Dataset S1
Genes (5): BRAF EGFR ERBB2 FLT3 MAP2K1

Column: 41598_2018_26653_MOESM1_ESM.docx-0-Gene
Caption: and we focused on the mostly mutated hotspots in the 17 genes (Supplementary Table **S1**)  Supplementary information
Genes (17): ABL1 ALK BRAF CSF1R EGFR ERBB2 FGFR2 FGFR3 FLT3 JAK1 JAK2 JAK3 KIT MAP2K1 MET PDGFRA RET
